Gene lists read by software from the paper's tables and supplementary files (Rummagene). Names were converted to human gene symbols, whatever the organism studied; row order is not kept.

Genes (8): ALK AXL BRAF CALCA CCND1 CTNNB1 DDR2 EGFR
Column: 4659062.f1.docx-0-AKT1
Caption: Supplementary Table 1: the list of the 36 target genes of Comprehensive Thyroid & Lung kit. Supplementary Table 2: the list of the 53 target genes of Solid Tumor kit  Click here for additional data file

Genes (9): FGFR1 FGFR3 GNAS HRAS IDH1 IDH2 KRAS KRT20 KRT7
Column: 4659062.f1.docx-0-FGFR1

Genes (9): MET NRAS NRG1 NTRK1 NTRK2 PIK3CA PPARG PTH RAF1
Column: 4659062.f1.docx-0-MAP2K1

Genes (9): ALK ARHGAP26 AXL BRAF BRD3 BRD4 EGFR ERG ESR1
Column: 4659062.f1.docx-1-AKT3

Genes (9): ETV4 ETV5 ETV6 EWSR1 FGFR1 FGFR2 FGFR3 FGR INSR
Column: 4659062.f1.docx-1-ETV1

Genes (9): MAST1 MAST2 MET MSMB MUSK MYB NOTCH1 NOTCH2 NRG1
Column: 4659062.f1.docx-1-MAML2

Genes (9): NTRK2 NTRK3 NUMBL NUTM1 PDGFRA PDGFRB PIK3CA PKN1 PPARG
Column: 4659062.f1.docx-1-NTRK1

Genes (9): PRKCB RAF1 RELA RET ROS1 RSPO2 RSPO3 TERT TFE3
Column: 4659062.f1.docx-1-PRKCA

Paper: PMC7204148
